Paper: PMC5778820
Source: Rummagene, which extracts columns of genes from supplementary tables. Genes are given as human symbols even where the study used another organism, and not in the table's order.

Column: 13018_2018_Article_721.nxml--Target_gene
Caption: Furthermore, to illustrate the role of miR-1**3**  Target mRNA network of miR-130a-3p in the immune systemMILL1PLSCR1GPR183CXCL14IRF1NLRP3PIK3CBS1PR1CSF2CCL1TNFSF11IL19IL36A
Genes (12): CCL1, CSF2, CXCL14, GPR183, IL19, IL36A, IRF1, NLRP3, PIK3CB, PLSCR1, S1PR1, TNFSF11
